Paper: PMC12622746
Gene lists read by software from the paper's tables and supplementary files (Rummagene). Names were converted to human gene symbols, whatever the organism studied; row order is not kept.

Column: medi-104-e45860.nxml-Table_1-Targets_name
Genes (8): TTK VDR SMAD7 NFKB1 DNMT1 AURKA CDK1 BCL2
